Paper: PMC10255426
Gene lists read by software from the paper's tables and supplementary files (Rummagene). Names were converted to human gene symbols, whatever the organism studied; row order is not kept.

Column: plants-12-02148.nxml--Unnamed_0
Genes (5): TDO2 CD44 FUT1 AOX1 LIAS
